Source: Rummagene, which extracts columns of genes from supplementary tables. Genes are given as human symbols even where the study used another organism, and not in the table's order.

Genes (23): ADAM17 ANXA2 ANXA5 ATP1B1 CD47 CD63 CD9 CEMIP DYNC1H1 EDIL3 IST1 ITGB1 LRP1 MAN2A2 PLAT PRSS23 RPS27A SERPINE1 SLC3A2 TIMP3 TRPC5 XPNPEP1 YWHAQ
Column: DataSheet1.docx-1-Symbol
Caption: Click here for additional data file

Paper: PMC8506248
